Paper: PMC11222980
Gene lists read by software from the paper's tables and supplementary files (Rummagene). Names were converted to human gene symbols, whatever the organism studied; row order is not kept.

Column: kyae005_suppl_supplementary_materials.docx-2-Marker
Genes (8): CD4 IL17A IL17F CD8A IL5 KLRB1 CCR6 IL10
